Paper: PMC10972891
Gene lists read by software from the paper's tables and supplementary files (Rummagene). Names were converted to human gene symbols, whatever the organism studied; row order is not kept.

Column: DataSheet_1.docx-4-Unnamed_0
Genes (7): IFI27, IFI44, IFI44L, IFI6, MX1, OAS1, RSAD2
